Gene lists read by software from the paper's tables and supplementary files (Rummagene). Names were converted to human gene symbols, whatever the organism studied; row order is not kept.

Genes (19): PIK3IP1, CFAP221, SYNJ1, SLC48A1, SREK1, FOXP1, CD109, SESN3, ZC3H15, EMCN, PRKAA2, SERP2, GRM8, DENND6B, RNF180, MAPK1IP1L, PDXDC1, RERG, TMEM232
Column: genes-14-02187.nxml--UP_EXC_NEURONS
Caption: DEGs overlapping with the DEGs from the in vitro AD models are presented in **Table 3**  The 20 most significantly upregulated and downregulated human DEGs overlapping with the DEGs from the in vitro AD modelsOSBPL9ZNF91ZNF442AUTS2PCCATRIM2PHIPARSG

Genes (19): MTMR7, ARNT, PTPRD, PIK3IP1, TNXB, PIAS2, COL12A1, TRPC4, RNF180, CCNL1, NT5E, SREK1, MEGF10, SAV1, CLDN1, GNA13, CFAP68, ZNF154, SEC14L2
Column: genes-14-02187.nxml--UP_INIB_NEURONS

Genes (17): RNF217, G2E3, EFHC1, DLST, FAM13A, MICU3, TK2, OPRM1, ARHGEF37, TRIM25, FRA10AC1, SSBP1, DNAH14, SLC7A6OS, AUTS2, ARL17A, ZNF718
Column: genes-14-02187.nxml--UP_MICROGLIA

Genes (20): NEK6, ARID1B, ARID3A, MAGT1, SEMA4D, GRIPAP1, RAB40C, PFKFB4, PGPEP1, SP140, CHLSN, SUFU, PRPSAP2, MAPKAPK3, FOXO1, DHTKD1, RCAN1, ARHGAP35, ROCK2, PID1
Column: genes-14-02187.nxml--DOWN_MICROGLIA

Genes (20): ZNF654, DENR, KDSR, GTF2H2, TMED9, BTRC, RPP30, CHST7, REX1BD, SDC4, TRIM44, SLC35F5, INTS2, GBA1, STOML1, DYM, GABBR1, PIAS1, RPAP2, BCAP29
Column: genes-14-02187.nxml--UP_ASTROCYTES

Genes (8): PCCA, ARSG, ZNF91, TRIM2, ZNF442, OSBPL9, PHIP, AUTS2
Column: genes-14-02187.nxml--DOWN_ASTROCYTES

Paper: PMC10743149
